Paper: PMC5285480
Gene lists read by software from the paper's tables and supplementary files (Rummagene). Names were converted to human gene symbols, whatever the organism studied; row order is not kept.

Column: v1.xml-Table_2-ClosestGene; v1.xml-Table_3-ClosestGene
Genes (30): BDNF CADM2 DNAJC27 ETV5 FAIM2 FANCL FTO GNPDA1 GPRC5B KCTD15 LINGO2 MAP2K5 MC4R MTCH2 MTIF3 NEGR1 NRXN3 NUDT3 PRKD1 PTBP2 QPCTL RPL27A SEC16B SH2B1 SLC39A8 TFAP2B TMEM160 TMEM18 TNNI3K ZNF608
